Paper: PMC13724368 (part 1 of 4)
Source: Rummagene, which extracts columns of genes from supplementary tables. Genes are given as human symbols even where the study used another organism, and not in the table's order.

Column: Table2.xlsx-Sheet1-Supplementary_Table_S2_Inmmune-related_gene_sets
Genes (100): ACE AP3B1 AP3D1 ARL8B ATG5 B2M CD1A CD1B CD1C CD1D CD1E CD209 CD74 CD8A CLEC4A CLEC4M CTSD CTSE CTSF CTSH CTSL CTSS CTSV DNM2 ERAP1 ERAP2 EXT1 FCER1G FCER2 FCGR1A FCGR2B GBA1 HFE HLA-A HLA-B HLA-C HLA-DMA HLA-DMB HLA-DOA HLA-DOB HLA-DPA1 HLA-DPB1 HLA-DQA1 HLA-DQA2 HLA-DQB1 HLA-DQB2 HLA-DRA HLA-DRB1 HLA-DRB3 HLA-DRB4 HLA-DRB5 HLA-E HLA-F HLA-G ICAM1 IDE IFI30 IKBKB KDM5D LGMN LNPEP MARCHF1 MARCHF8 MFSD6 MICA MICB MPEG1 MR1 PIKFYVE PSMB8 PSME1 RAB10 RAB27A RAB32 RAB33A RAB34 RAB35 RAB3B RAB3C RAB4A RAB5B RAB6A RAB8B RAET1E RAET1G RAET1L RELB RFTN1 SAR1B SLC11A1 TAP1 TAP2 TAPBP TRAF6 TREX1 ULBP1 ULBP2 ULBP3 UNC93B1 WDFY4

Column: Table2.xlsx-Sheet1-Unnamed_1
Genes (15): CCL5 CD19 CD8B CXCL10 CXCL13 CXCL9 GNLY GZMB IFNG IL12A IL12B IRF1 PRF1 STAT1 TBX21

Column: Table2.xlsx-Sheet1-Unnamed_2
Genes (8): CTSW GNLY GZMA GZMB GZMH GZMK GZMM PRF1

Column: Table2.xlsx-Sheet1-Unnamed_3
Genes (25): CD2 CD226 CD27 CD28 CD320 CD40 CD40LG CD58 CD70 ICOS ICOSLG SLAMF1 TNFRSF13C TNFRSF18 TNFRSF25 TNFRSF4 TNFRSF8 TNFRSF9 TNFSF13B TNFSF14 TNFSF15 TNFSF18 TNFSF4 TNFSF8 TNFSF9

Column: Table6.xlsx-T_cells-Unnamed_1
Genes (2471): A1BG AAK1 AARS1 AASDHPPT ABCB1 ABHD17A ABHD2 ABHD3 ABI1 ABI3 ABLIM1 ABRACL ACAA2 ACAP1 ACAT1 ACIN1 ACLY ACSL4 ACSL5 ACSL6 ACTB ACTG1 ACTL6A ACTN1 ACTN4 ACTR1A ACTR2 ACTR3 ADAM10 ADAM19 ADAM8 ADAR ADD1 ADD3 ADGRE5 ADGRG1 ADGRG5 ADH5 ADORA2A ADRB2 ADRM1 ADSL AFF4 AGAP1 AGAP2 AGPAT1 AGTPBP1 AGTRAP AHNAK AHSA1 AIF1 AIMP1 AKAP13 AKAP17A AKAP9 AKNA AKR1C3 AKTIP ALDH16A1 ALDH9A1 ALDOA ALG1 ALOX5AP ALYREF ANAPC13 ANK3 ANKRD11 ANKRD12 ANKRD13D ANKRD17 ANKRD36 ANKRD36B ANKRD36C ANKRD44 ANKRD55 ANO9 ANP32A ANP32B ANP32E ANTKMT ANTXR2 ANXA1 ANXA11 ANXA2 ANXA4 ANXA5 ANXA6 AOAH AP1S2 AP2B1 AP2S1 AP3M2 AP5M1 APBA2 APBB1 APBB1IP APEX1 APH1A API5 APLP2 APMAP APOBEC3C APOBEC3G APOBEC3H APOL6 AQP3 ARAP2 ARCN1 AREG ARF6 ARHGAP1 ARHGAP10 ARHGAP17 ARHGAP25 ARHGAP27 ARHGAP30 ARHGAP45 ARHGAP9 ARHGDIB ARHGEF1 ARHGEF2 ARHGEF3 ARHGEF6 ARID5A ARID5B ARIH1 ARL2 ARL4A ARL4C ARL5A ARL6IP1 ARL6IP5 ARL6IP6 ARL8B ARLN ARMH1 ARPC1B ARPC2 ARPC3 ARPC4 ARPC5 ARPC5L ARRB1 ARRB2 ARRDC2 ASCL2 ASF1A ASH1L ASXL2 ATF4 ATF7IP ATF7IP2 ATG2A ATG3 ATIC ATL3 ATM ATP13A2 ATP1A1 ATP2B1 ATP2B4 ATP5F1A ATP5F1B ATP5F1D ATP5F1E ATP5IF1 ATP5MC2 ATP5MC3 ATP5ME ATP5MG ATP5MJ ATP5MK ATP5PB ATP5PD ATP5PO ATP6AP2 ATP6V0D1 ATP6V0E1 ATP6V1C1 ATP6V1D ATP6V1G1 ATP8A1 ATP8B2 ATRX ATXN1 B2M B3GALT4 B3GAT1 B4GALT5 BABAM2 BACH2 BANF1 BATF BAZ1B BCAP31 BCAS2 BCL2L1 BCL3 BCOR BET1 BEX2 BEX3 BEX4 BHLHE40 BICDL1 BIN2 BIRC3 BIRC6 BOD1L1 BOLA2 BOLA2B BOLA3 BORCS6 BPTF BRAT1 BRD2 BRD4 BRD7 BRK1 BSG BST2 BTF3 BTG1 BTG2 BTG3 BTLA BTN3A1 BTN3A2 BTN3A3 BUB3 C11orf21 C11orf24 C11orf68 C11orf98 C12orf57 C12orf75 C14orf119 C16orf54 C19orf12 C19orf53 C1GALT1C1 C1QBP C1orf162 C1orf21 C21orf91 C2CD5 C5orf15 C6orf47 CAB39 CABIN1 CALCOCO1 CALCOCO2 CALHM2 CALM1 CALM2 CALM3 CALR CAMK4 CAMLG CANX CAP1 CAPN1 CAPN2 CAPN7 CAPNS1 CAPRIN1 CAPZA1 CAPZA2 CAPZB CARD16 CARS1 CASK CASP1 CASP2 CASP3 CASP4 CAT CBLB CBR1 CBX4 CCDC102A CCDC107 CCDC144A CCDC167 CCDC47 CCDC50 CCDC57 CCDC59 CCDC66 CCDC82 CCDC85B CCDC88C CCDC92 CCDC97 CCL3 CCL3L3 CCL4 CCL4L2 CCL5 CCND2 CCND3 CCNDBP1 CCNG1 CCNH CCNI CCNL1 CCPG1 CCR10 CCR2 CCR4 CCR5 CCR7 CCR8 CCT3 CCT4 CCT5 CCT6A CCT7 CCT8 CD101 CD160 CD164 CD2 CD200R1 CD226 CD244 CD247 CD248 CD27 CD28 CD2BP2 CD300A CD320 CD37 CD38 CD3D CD3E CD3G CD4 CD40LG CD44 CD47 CD48 CD5 CD52 CD53 CD55 CD58 CD6 CD63 CD69 CD7 CD74 CD81 CD82 CD84 CD8A CD8B CD99 CDA CDC123 CDC14A CDC26 CDC37 CDC42 CDC42EP3 CDC42SE1 CDK17 CDK2AP2 CDK4 CDKN1A CEBPD CELF2 CEMIP2 CENPC CEP250 CEP350 CEP78 CERS2 CES1 CFAP36 CFH CFL1 CFLAR CGGBP1 CHMP1B CHMP5 CHMP7 CHORDC1 CHST12 CHST2 CHST7 CHTF8 CHTOP CIRBP CISD3 CISH CITED2 CITED4 CKAP5 CKLF CLCN3 CLDND1 CLEC2B CLEC2D CLIC1 CLIC3 CLK1 CLNS1A CLPTM1L CLSTN3 CLTA CLTC CMC1 CMKLR1 CMPK1 CMTM6 CMTM7 CNBD2 CNBP CNIH1 CNIH4 CNN2 CNOT8 CNPY3 COA3 COG3 COIL COL5A3 COMMD6 COMMD8 COMT COPB1 COPB2 COPE COPG1 COPS3 COPS9 COQ7 CORO1A COTL1 COX11 COX14 COX19 COX4I1 COX5A COX6A1 COX6B1 COX6C COX7A2 COX7A2L COX7C COX8A COXFA4 CPA5 CPD CPNE1 CPNE2 CPNE3 CPSF6 CPT1A CREBBP CREM CRIP1 CRIP2 CRLF3 CRTAM CRYZ CSDE1 CSE1L CSK CSKMT CSNK2A1 CSNK2B CSRNP1 CST7 CSTB CTBP1 CTBP2 CTCF CTDNEP1 CTDSP1 CTDSP2 CTR9 CTSA CTSB CTSC CTSD CTSW CUTA CWC15 CX3CR1 CXCR1 CXCR2 CXCR3 CXCR4 CXCR6 CXXC5 CYB561D2 CYBA CYBC1 CYCS CYFIP2 CYRIB CYTH1 CYTH4 CYTIP DAD1 DARS1 DAXX DAZAP2 DBF4 DBI DBN1 DBNL DBP DCAF1 DCAF12 DCAF7 DCK DCPH1 DCTN2 DCTPP1 DDB1 DDIT3 DDIT4 DDOST DDX17 DDX18 DDX21 DDX24 DDX39B DDX3X DDX3Y DDX5 DDX60 DEF6 DENND1B DENND2D DENND4C DERL1 DGKA DGKZ DGLUCY DHRS7 DHX15 DHX9 DIAPH1 DIP2A DIP2B DNAH6 DNAJA1 DNAJA2 DNAJB1 DNAJB14 DNAJB6 DNAJC1 DNAJC7 DNLZ DNPH1 DOCK10 DOCK11 DOCK8 DOK1 DOK2 DPF2 DPM3 DPP4 DPYD DR1 DSEL DSTN DTHD1 DTX3L DUSP1 DUSP10 DUSP2 DUSP4 DUSP5 DUSP8 DYNLL1 DYNLL2 DYNLRB1 DYNLT1 DYRK1B EAPP EBP EBPL ECH1 EDA EEF1A1 EEF1B2 EEF1G EEF2 EEIG1 EEPD1 EFCAB14 EFHD2 EFL1 EFR3A EGLN2 EGR1 EIF1 EIF1AX EIF1AY EIF2S1 EIF2S3 EIF3A EIF3E EIF3F EIF3H EIF3K EIF3L EIF4A2 EIF4A3 EIF4B EIF4E EIF4EBP2 EIF4G1 EIF4G3 EIF5 EIF5A ELAVL1 ELK3 ELK4 ELL2 ELMO2 ELOB ELOVL1 ELOVL5 EML2 EML4 EMP3 ENC1 ENG ENO1 ENOSF1 ENPP4 ENPP5 EOMES EPB41 EPB41L4A EPC1 EPHX2 EPRS1 EPS15 EPS8 EPSTI1 ERAP1 ERBB2 ERBIN ERCC5 ERGIC2 ERH ERICH1 ERN1 ERO1B ERP29 ESYT1 ETFA ETHE1 ETNK1 ETS1 EVI2A EVI2B EVL EWSR1 EXOG EXOSC1 EXOSC10 EXOSC3 EXOSC5 EXOSC6 EZR F13A1 F2R F5 FAAH2 FAM110A FAM133B FAM13A FAM13B FAM177A1 FAM53B FAM8A1 FAR1 FARSA FAS FASLG FAU FBL FBXL5 FBXO33 FBXO6 FBXW5 FCER1G FCGR3A FCMR FCRL3 FCRL6 FDFT1 FDX1 FERMT3 FGD3 FGFBP2 FGFR1OP2 FGL2 FGR FHIT FKBP1A FKBP2 FKBP4 FKBP5 FLI1 FLII FLNA FLOT1 FLT3LG FMN1 FMNL1 FNBP1 FNBP4 FNDC3A FNDC3B FNTA FOS FOSB FOSL2 FOXN2 FOXP1 FPR2 FRYL FTH1 FTL FUBP1 FURIN FUS FUT7 FXYD2 FXYD5 FXYD7 FYB1 FYN FYRD1 G3BP1 G3BP2 G6PD GAB3 GABARAP GABARAPL1 GABARAPL2 GADD45A GADD45B GAK GALK2 GAPDH GAPVD1 GARS1 GART GATD3 GBF1 GBP1 GBP2 GBP3 GBP4 GBP5 GCA GCSAM GDI1 GDI2 GDPD5 GET3 GFI1 GFOD1 GHITM GIGYF2 GIMAP1 GIMAP2 GIMAP4 GIMAP5 GIMAP6 GIMAP7 GIMAP8 GK5 GLCCI1 GLG1 GLIPR1 GLIPR2 GLRX GLS GLUL GMFG GMIP GNAI2 GNAI3 GNAS GNB2 GNG2 GNG5 GNLY GNPDA1 GNPTAB GOLGA4 GOLGA8B GOLGB1 GOLM1 GOLPH3 GPBP1 GPBP1L1 GPHRB GPI GPR141 GPR171 GPR174 GPR18 GPR183 GPR65 GPR68 GPS2 GPX4 GRAMD1A GRAP2 GRK6 GRN GSAP GSDMD GSK3A GSTK1 GSTM2 GSTO1 GSTP1 GTF2I GTF2IRD2B GTF3C1 GTF3C6 GTSF1 GYG1 GYPC GZMA GZMB GZMH GZMK GZMM H1-10 H2AC11 H2AC6 H2AX H2AZ1 H3-3A H3-3B H3C1 H3C4 H4C3 HACD4 HADHA HADHB HAT1 HAUS3 HAX1 HCLS1 HCST HDAC1 HDAC10 HDAC2 HDAC4 HDDC2 HEBP2 HECTD4 HELB HERC4 HERPUD1 HEXIM1 HIGD1A HIGD2A HINT1 HIPK2 HIPK3 HIVEP3 HLA-A HLA-B HLA-C HLA-DMA HLA-DPA1 HLA-DPB1 HLA-DQA1 HLA-DQB1 HLA-DRA HLA-DRB1 HLA-DRB5 HLA-E HLA-F HM13 HMGA1 HMGB1 HMGN4 HMOX2 HNRNPA0 HNRNPA1 HNRNPA2B1 HNRNPA3 HNRNPC HNRNPDL HNRNPF HNRNPH1 HNRNPK HNRNPM HNRNPR HNRNPU HNRNPUL2 HOPX HPCAL1 HPS3 HPS6 HS3ST3B1 HSD17B4 HSH2D HSP90AA1 HSP90AB1 HSP90B1 HSPA1A HSPA1B HSPA4 HSPA5 HSPA8 HSPD1 HSPE1 HSPH1 HUWE1 IARS1 ICAM2 ICAM3 ID2 ID3 IDH2 IDI1 IER2 IER3IP1 IER5 IER5L IFFO2 IFI16 IFI30 IFI35 IFI6 IFIT1 IFITM1 IFITM2 IFITM3 IFNAR2 IFNGR1 IFRD1 IGF2R IGFBP4 IGFBP7 IKBIP IKBKG IKZF1 IKZF2 IKZF3 IL10RA IL11RA IL12RB1 IL16 IL17RA IL27RA IL2RB IL2RG IL32 IL6R IL6ST IL7R ILK IMMT IMP3 IMPDH2 INPP4A INPP4B INPP5D INTS13 IPCEF1 IPO7 IPO8 IQGAP1 IQGAP2 IQSEC1 IRF1 IRF2 IRF2BP2 IRF2BPL IRF7 IRF9 IRS2 ISCA1 ISG20 ITCH ITGA4 ITGA5 ITGA6 ITGAL ITGAM ITGAX ITGB1 ITGB1BP1 ITGB2 ITGB7 ITK ITM2A ITM2B ITPKB ITPRIP ITSN2 IVNS1ABP JAGN1 JAK1 JAK3 JAKMIP2 JAZF1 JMJD6 JMY JOSD1 JPT1 JUN JUNB JUND KANSL1 KCNA3 KCNAB2 KCTD7 KDELR1 KDM5A KDM5C KDM5D KDM6A KEAP1 KHDRBS1 KIAA0040 KIAA2013 KIF19 KIF21A KIF21B KIF2A KIR2DL1 KIR2DL3 KIR3DL2 KLF10 KLF2 KLF3 KLF6 KLF9 KLRB1 KLRC2 KLRC3 KLRC4 KLRD1 KLRF1 KLRG1 KLRK1 KMT2A KMT2C KPNA4 KPNB1 KRABD5 KRCC1 KRT10 LAG3 LAGE3 LAIR1 LAIR2 LAMP1 LAPTM4A LAPTM5 LARP4B LASP1 LAT LAT2 LBH LBR LCK LCP1 LCP2 LDHA LDHB LDLRAP1 LEF1 LENG8 LEPROTL1 LFNG LGALS1 LGALS3 LGALS3BP LGR6 LILRB1 LIMA1 LIMD2 LIME1 LIMS1 LINS1 LITAF LIX1L LLGL2 LMAN2 LMNA LNPEP LOC112694756 LPAR6 LPCAT1 LPXN LRBA LRIF1 LRP10 LRPPRC LRRC8A LRRFIP1 LSM14A LSM2 LSM6 LSP1 LSR LTA4H LTB LTBP4 LUC7L LUC7L2 LUC7L3 LY6E LY9 LYAR LYN LYPLAL1 LYSMD2 LYST LYZ M6PR MACF1 MAF MAFF MAGED2 MAGEF1 MAL MAML1 MAML2 MAN1A1 MAP1LC3B MAP1S MAP3K1 MAP3K8 MAP4 MAP4K1 MAP7D1 MAPK1 MAPK14 MAPK1IP1L MAPK7 MAPRE2 MARK2 MAST4 MAT2A MAT2B MATK MATR3 MAX MAZ MBD2 MBNL1 MBP MCL1 MCM3 MCM3AP MCOLN2 MCTP2 MCUB MDFIC MDH1 MDN1 MEAF6 MED10 MED11 MED15 MED28 MED30 MEGF9 METAP1 METRNL METTL13 MFAP1 MFSD1 MGAT1 MGAT2 MGAT4A MIA3 MICAL2 MID1IP1 MIDN MIEN1 MIF MINK1 MKKS MKNK2 MLEC MMADHC MOAP1 MOB1A MOB3A MORC2 MPHOSPH8 MPIG6B MPLKIP MPST MRFAP1L1 MRPL16 MRPL17 MRPL18 MRPL20 MRPL3 MRPL33 MRPL50 MRPL51 MRPS12 MRPS14 MRPS18B MRPS18C MRPS21 MRPS23 MRPS34 MRPS6 MRTFA MSC MSL3 MSN MT2A MTA2 MTAP MTERF4 MTFP1 MTHFD2 MTHFS MTMR1 MTPN MTSS1 MVP MX1 MX2 MXD4 MXRA7 MYADM MYBL1 MYC MYCBP2 MYD88 MYH9 MYL12A MYL12B MYL6 MYLIP MYO1F MYO1G MZT2A MZT2B NAA10 NACA NAP1L1 NASP NAXE NBEAL1 NBEAL2 NBN NBPF15 NBPF26 NBR1 NCALD NCAM1 NCAPD2 NCAPG2 NCBP2AS2 NCF1 NCK2 NCKAP1L NCOA4 NCOA5 NCOR1 NCR1 NCR3 NDUFA1 NDUFA12 NDUFA3 NDUFAB1 NDUFAF3 NDUFB1 NDUFB4 NDUFB5 NDUFC2 NDUFS5 NDUFS8 NEDD8 NEDD9 NEK7 NELL2 NFATC2 NFATC2IP NFATC3 NFE2 NFKB1 NFKBIA NFKBIZ NFX1 NHERF1 NHP2 NIBAN1 NICOL1 NIN NKG7 NKTR NLRC3 NLRC5 NLRP1 NME2 NME4 NMT2 NMUR1 NOL7 NOLC1 NOP10 NOP53 NOP58 NOSIP NOTCH2NLA NPAT NPDC1 NPHP3 NPIPB4 NPIPB5 NPM1 NPRL2 NPTN NR4A1 NR4A2 NR4A3 NRGN NRROS NSA2 NSF NSG1 NSMCE3 NSUN2 NT5E NUCB2 NUCKS1 NUCLEOLIN NUDC NUDT5 NUFIP2 NUMA1 NUP50 NUTF2 NXT1 OAS1 OAS2 OASL OAT OAZ1 OCIAD1 OCIAD2 ODC1 ODF2L OGA OGFR OGT OLFM2 OPTN ORAI1 ORMDL2 OSBPL5 OSBPL8 OSER1 OSM OST4 OSTC OSTF1 OTUB1 OXSR1 P2RY8 PABPC1 PAG1 PAGR1 PAICS PAIP2 PALLD PAPSS1 PAQR8 PARP1 PARP10 PARP14 PARP15 PARP4 PARP8 PARP9 PASK PATL2 PBXIP1 PCBP1 PCED1B PCID2 PCIF1 PCM1 PCMT1 PCMTD1 PCSK1N PCSK7 PCYOX1 PDCD10 PDCD4 PDCD6 PDCL3 PDE3B PDE4B PDE4D PDE7A PDGFD PDGFRB PDHB PDIA3 PDIA4 PDIA6 PDLIM1 PDLIM2 PDS5A PEBP1 PECAM1 PELI1 PER1 PET100 PEX11B PEX39 PF4V1 PFDN5 PFKFB3 PFN1 PGAM1 PGAP6 PGGHG PGK1 PGP PGRMC2 PHACTR2 PHB1 PHF1 PHF20L1 PHF23 PHF3 PHKB PHYKPL PI16 PIEZO1 PIGF PIK3AP1 PIK3CD PIK3CG PIK3IP1 PIK3R1 PIK3R4 PIK3R5 PIM1 PIM2 PIM3 PIP4K2A PITPNC1 PKD1 PKM PKN1 PLAAT4 PLAC8 PLCG1 PLCG2 PLCL2 PLEC PLEK PLEKHB2 PLEKHF1 PLEKHG3 PLEKHO1 PLEKHO2 PLK3 PLOD1 PLP2 PLSCR3 PMAIP1 PML PMM2 PNISR PNP PNPLA2 PNRC1 POFUT4 POLD4 POLG POLR1H POLR2A POLR2I POLR2J POLR2J3 POLR2K POLR2L POLR3GL POM121 POM121C POP4 PPA1 PPAN PPBP PPDPF PPIA PPIB PPM1G PPM1L PPM1M PPP1CA PPP1CC PPP1R11 PPP1R12A PPP1R15A PPP1R18 PPP1R2 PPP1R21 PPP2R1A PPP2R2B PPP2R2D PPP2R5A PPP2R5C PPP4C PPP4R2 PPP4R3B PPP5C PPP6C PPP6R1 PPT1 PRAG1 PRDM1 PRDX1 PRDX2 PRDX3 PRDX5 PRELID1 PREP PREPL PREX1 PRF1 PRKACB PRKAR1A PRKAR2B PRKCB PRKCH PRKD2 PRKDC PRKX PRMT2 PRNP PROK2 PRP4K PRPF19 PRPF38A PRPF40A PRPF8 PRR5 PRR5L PRRC2A PRRC2C PRSS23 PSAP PSD4 PSMA2 PSMA3 PSMA5 PSMA6 PSMA7 PSMB1 PSMB10 PSMB2 PSMB3 PSMB6 PSMB8 PSMB9 PSMC4 PSMC6 PSMD13 PSMD2 PSMD8 PSME1 PSME2 PSTPIP1 PTBP3 PTEN PTGDR PTGDS PTGER2 PTGER4 PTGES3 PTK2B PTMA PTMS PTP4A2 PTPN18 PTPN22 PTPN4 PTPN6 PTPN7 PTPRC PTPRCAP PTPRJ PTPRM PTTG1IP PURA PXN PYCARD PYCR2 PYHIN1 PYROXD2 R3HDM2 RAB10 RAB11A RAB11FIP1 RAB11FIP5 RAB18 RAB1B RAB27A RAB29 RAB2A RAB32 RAB37 RAB4B RAB5B RAB5C RAB5IF RAB6A RAB7A RAB8A RAB8B RAB9A RABGAP1L RABIF RABL2B RABL6 RAC1 RAC2 RACK1 RAD21 RAD50 RALGAPA1 RALY RAN RANBP2 RAP1B RAP1GAP2 RAP1GDS1 RAP2A RAP2B RAPGEF1 RAPGEF6 RASA2 RASA3 RASAL3 RASGRP1 RASSF1 RASSF4 RBBP4 RBBP5 RBBP6 RBL2 RBM23 RBM3 RBM34 RBM38 RBM39 RBM4 RBM42 RBM5 RBM6 RBMS1 RBX1 RC3H1 RCAN3 RCSD1 RECQL REEP4 REEP5 REL RELB RER1 RESF1 REST REXO2 RFFL RFTN1 RGCC RGS1 RGS10 RGS14 RGS18 RGS19 RGS2 RGS3 RGS9 RHBDD2 RHBDF2 RHEB RHOA RHOB RHOC RHOF RHOG RHOH RHOU RIC3 RIGI RIMOC1 RIPOR2 RNASEK RNF125 RNF13 RNF139 RNF145 RNF149 RNF157 RNF167 RNF20 RNF213 RNF214 RNF34 RNF44 RNF5 RNMT RNPEPL1 ROCK1 ROMO1 RORA RPA1 RPE RPL10 RPL10A RPL11 RPL12 RPL13 RPL13A RPL14 RPL15 RPL17 RPL18 RPL18A RPL19 RPL21 RPL22 RPL22L1 RPL23 RPL23A RPL24 RPL26 RPL27 RPL27A RPL28 RPL29 RPL3 RPL30 RPL31 RPL32 RPL34 RPL35 RPL35A RPL36 RPL36A RPL36AL RPL37 RPL37A RPL38 RPL39 RPL4 RPL41 RPL5 RPL6 RPL7 RPL7A RPL8 RPL9 RPLP0 RPLP1 RPLP2 RPN1 RPS10 RPS10-NUDT3 RPS11 RPS12 RPS13 RPS14 RPS15 RPS15A RPS16 RPS17 RPS18 RPS19 RPS2 RPS20 RPS21 RPS23 RPS24 RPS25 RPS26 RPS27 RPS27A RPS28 RPS29 RPS3 RPS3A RPS4X RPS4Y1 RPS5 RPS6 RPS6KA1 RPS6KA3 RPS7 RPS8 RPS9 RPSA RPUSD3 RRAGA RRP1B RSBN1 RSL1D1 RSL24D1 RSRP1 RSU1 RTP4 RUFY1 RUNX1 RUNX2 RUNX3 RWDD1 S100A10 S100A11 S100A12 S100A4 S100A6 S100A8 S100A9 S100B S1PR1 S1PR4 S1PR5 SACM1L SAFB SAMD3 SAMD9 SAMD9L SAMHD1 SAMM50 SAP18 SARAF SARS1 SASH3 SAT1 SATB1 SBDS SBK1 SBNO1 SBNO2 SCAF1 SCAF11 SCAMP2 SCAND1 SCML4 SCP2 SDF2 SDF4 SDHAF3 SDHC SDHD SEC11A SEC23B SEC61G SEC62 SECISBP2 SEL1L SELENOF SELENOK SELENOM SELENOT SELENOW SELL SELPLG SEMA4D SENP6 SEPHS2 SEPTIN1 SEPTIN11 SEPTIN6 SEPTIN7 SERBP1 SERINC1 SERINC3 SERINC5 SERP1 SERPINA1 SERPINB1 SERPINB6 SERPINB9 SERTAD1 SERTAD3 SESN1 SESN3 SETD5 SETX SF1 SF3A1 SF3A3 SF3B2 SF3B3 SF3B4 SF3B5 SFPQ SFT2D1 SFT2D2 SH2D1A SH2D1B SH2D2A SH2D3C SH3BGRL SH3BGRL3 SH3BP1 SH3BP2 SH3BP5 SH3KBP1 SH3YL1 SHISA5 SHKBP1 SIAH2 SIGLEC9 SIN3A SIPA1 SIRAL2 SIRPG SIRT2 SIT1 SKAP1 SKAP2 SKP1 SLA SLA2 SLAMF1 SLAMF6 SLAMF7 SLC15A4 SLC16A7 SLC1A5 SLC20A1 SLC25A3 SLC25A32 SLC25A36 SLC25A5 SLC25A6 SLC27A3 SLC2A3 SLC38A10 SLC38A2 SLC4A7 SLC66A3 SLC7A5 SLC9A9 SLCO4C1 SLFN5 SLK SMAD2 SMAD3 SMAD7 SMAP2 SMARCA2 SMARCC2 SMC1A SMC6 SMCHD1 SMDT1 SMIM26 SMIM29 SNAPIN SND1 SNRNP40 SNRNP70 SNRPB2 SNRPD2 SNRPD3 SNRPF SNRPN SNTB1 SNTB2 SNX1 SNX10 SNX14 SNX17 SNX18 SNX2 SNX20 SNX3 SNX5 SNX9 SOCS1 SOCS2 SOCS3 SOD1 SORL1 SOX13 SOX4 SP100 SP110 SP140 SP4 SPARC SPATA13 SPCS1 SPCS2 SPEN SPG7 SPINT2 SPN SPOCK2 SPON2 SPOP SPPL2A SPSB3 SPTAN1 SPTBN1 SQOR SREK1IP1 SRGN SRI SRP9 SRPK1 SRPK2 SRPRA SRRM1 SRRM2 SRSF1 SRSF10 SRSF2 SRSF4 SRSF5 SRSF7 SRSF9 SRXN1 SS18 SSBP3 SSBP4 SSR1 SSR2 SSR3 ST13 ST6GAL1 ST8SIA4 ST8SIA6 STARD3NL STAT1 STAT4 STIM2 STING1 STIP1 STK10 STK17A STK17B STK24 STK38 STK39 STMN1 STOM STRIP1 STT3A STX6 STX7 SUB1 SUCLG1 SULT1B1 SUMO1 SUMO2 SUN2 SUPT16H SUPT4H1 SUPT6H SUSD1 SUSD3 SVIP SYF2 SYK SYNC SYNE1 SYNE2 SYNGR1 SYNGR2 SYNJ2BP SYNRG SYPL1 SYT11 SYTL1 SYTL2 TAB2 TACC1 TACC3 TADA3 TAF12 TAF15 TAF1D TAGAP TAGLN2 TALDO1 TAMALIN TANGO2 TAOK3 TAP1 TAP2 TAPBP TARS1 TARS3 TASOR TBC1D1 TBC1D10B TBC1D10C TBC1D5 TBCB TBK1 TBL1XR1 TBX21 TBXAS1 TC2N TCAF2 TCEAL8 TCF25 TCF7 TCP1 TENT5C TES TESC TESK1 TESPA1 TEX264 TFDP1 TFDP2 TFEB TGFB1 TGFBR1 TGFBR3 TGIF1 THAP11 THEMIS THEMIS2 THOC3 THRAP3 TIA1 TIAM1 TIGIT TINF2 TIPARP TIPE2 TKT TLN1 TLNRD1 TM9SF2 TMA7 TMBIM4 TMBIM6 TMC6 TMC8 TMCO1 TMED10 TMED2 TMED5 TMEM102 TMEM106B TMEM116 TMEM123 TMEM127 TMEM14A TMEM154 TMEM167A TMEM179B TMEM204 TMEM230 TMEM238 TMEM243 TMEM250 TMEM258 TMEM259 TMEM273 TMEM33 TMEM35B TMEM50A TMEM59 TMEM60 TMEM63A TMEM9B TMPO TMSB10 TMSB4X TMX1 TMX2 TNFAIP2 TNFAIP3 TNFAIP8 TNFRSF1A TNFRSF1B TNFRSF25 TNFSF10 TNFSF12 TNFSF14 TNIK TNKS2 TOB1 TOMM20 TOMM22 TOMM6 TOMM7 TOP1 TOR2A TOX TPI1 TPM4 TPP1 TPR TPST2 TPT1 TRA2B TRABD TRABD2A TRAF3IP3 TRAF5 TRAFD1 TRANK1 TRAPPC1 TRAPPC2 TRAPPC6A TRAPPC6B TRAPPC8 TRAT1 TRIM14 TRIM21 TRIM22 TRIM27 TRIM44 TRIM47 TRIM56 TRIM69 TRIM8 TRIP12 TRIR TRMT10C TRMT112 TRNT1 TRPV2 TSC22D3 TSC22D4 TSEN34 TSEN54 TSHZ2 TSPAN14 TSPAN2 TSPAN32 TSPO TSPYL2 TSPYL4 TSTD1 TTC14 TTC16 TTC22 TTC3 TTC32 TTC38 TTC39C TTC9 TUBA1A TUBA1B TUBA4A TUBB TUBB2A TUBB4B TVP23B TWF2 TXK TXNDC15 TXNDC9 TXNIP TXNL1 TXNRD1 TYROBP U2AF1 UBA1 UBA52 UBALD2 UBASH3A UBB UBC UBE2A UBE2D3 UBE2F UBE2J1 UBE2L6 UBE2M UBE2N UBE2S UBE2V1 UBE2Z UBL4A UBL5 UBLCP1 UBQLN1 UBQLN2 UBR4 UBTF UBXN11 UBXN4 UCHL5 UCP2 UFL1 UGP2 UHMK1 UNC45A UNC50 UPF1 UPF2 UPF3A UQCR10 UQCR11 UQCRB UQCRFS1 UQCRH UQCRQ USB1 USF2 USO1 USP14 USP15 USP20 USP24 USP28 USP3 USP36 USP47 USP7 USP9X USP9Y UTRN UTS2 UTY UXS1 UXT VAMP2 VAMP5 VAMP8 VASP VAV3 VBP1 VCL VCP VCPIP1 VDAC2 VDAC3 VEGFB VEZF1 VIM VIPR2 VKORC1 VMA21 VOPP1 VPS13C VPS16 VPS26A VPS26B VPS33A VPS35 VPS41 VSIR VTA1 VTI1B WAPL WAS WASHC1 WASHC2A WASHC2C WASHC5 WDR1 WDR74 WDR82 WDR83OS WDTC1 WHAMM WHRN WIPF1 WNK1 WNT1 WRNIP1 WSB1 XAF1 XBP1 XCL1 XCL2 XIAP XPO4 XRCC5 XRCC6 XRN1 XRN2 XRRA1 YBX1 YBX3 YIPF3 YIPF4 YME1L1 YPEL5 YTHDC1 YWHAB YWHAE YWHAG YWHAH YWHAQ YWHAZ ZAP70 ZBTB10 ZBTB38 ZBTB4 ZBTB7A ZBTB7B ZC3H11A ZC3H12A ZC3H13 ZC3H18 ZEB2 ZFAND2A ZFAND6 ZFP36 ZFP36L1 ZFP36L2 ZFP90 ZFPM1 ZFX ZFY ZMAT3 ZNF10 ZNF101 ZNF106 ZNF107 ZNF138 ZNF148 ZNF207 ZNF217 ZNF276 ZNF28 ZNF331 ZNF33A ZNF33B ZNF365 ZNF37A ZNF394 ZNF493 ZNF600 ZNF638 ZNF639 ZNF664 ZNF683 ZNF706 ZNF718 ZNF737 ZNF800 ZNF808 ZNF841 ZNF862 ZNF91 ZNFX1 ZNG1E ZNRF2 ZYX
